Paper: PMC5064015
Source: Rummagene, which extracts columns of genes from supplementary tables. Genes are given as human symbols even where the study used another organism, and not in the table's order.

Column: ncomms12991-s2.xlsx-Shixia_RPPA0015_final_reportv20-Unnamed_1
Caption: Supplementary Data 1Reverse Phase Protein Array (RPPA) data
Genes (138): ALDH1A1, SOCS1, PGR, ANXA1, BAK1, MAPK8, NCOA3, EGFR, SRD5A1, ATG7, PRKAB1, FOXO1, PDGFRB, ATM, FOS, TSC2, ATG12, CHEK1, STAT4, MED12, AXL, MMP9, DKK1, SOX9, BRAF, VIM, EZH2, PTK2, AR, MED23, PPP1R10, CASP7, MKI67, PIK3CA, HDAC4, LCN1, BRCA1, PTEN, CYP19A1, ITGA4, EPAS1, ZEB1, ATR, LRP6, ITGA5, ITGAV, ERBB3, MTOR, S100A4, PDK1, CDKN1B, NFKBIA, ALK, CAV1, ALDH2, CCNC, PRKAA1, STAT3, ERBB2, MYC, FBXO11, CDKN1A, SNAI2, KDR, ITGB3, MET, PIAS1, MAP2K1, MAP2K6, STAT6, BRCA2, FGFR1, STAT1, WNT5A, YWHAZ, BCL2L1, CLDN1, KLF4, CHAF1A, IGF1R, SOCS3, CLDN7, JUN, ITGB4, TJP1, ESR1, NCOA1, HDAC3, ATG3, BECN1, PDGFRA, RPS6KB1, HDAC1, SHC1, BAD, HDAC6, ASH2L, MT-CO2, NOTCH1, PRKDC, BCL2, FOXK2, MAP1LC3B, HIF1A, CHEK2, JAK1, CDH1, ILK, CTBP2, TNFSF11, CTNNB1, RET, SOX2, MAP1LC3A, LAMC2, SMAD2, RB1, EP300, SERPINA1, GATA3, PHF8, TP53, YAP1, CASP3, S100A7, SIN3B, STAT5A, MED1, SRC, CD24, STAT2, CREBBP, TWIST1, ITGB1, CCND1, NCOA2, BAX, KIT
